Source: Rummagene, which extracts columns of genes from supplementary tables. Genes are given as human symbols even where the study used another organism, and not in the table's order.

Genes (112): PLK1, SPARC, CSPG4, SDC1, RBBP8, TGFBI, NOP56, INCENP, CCN1, CCNB1, KIF2C, QSOX1, KIF20A, AURKA, MAPRE2, GBF1, HNRNPH2, SMC5, CEP170, BUB1B, KIF11, TCOF1, ECT2, KDM3B, EVC2, DR1, AFF4, DEK, UBE2C, H3-7, TUBB8, PPFIBP1, HELZ, CKAP2, TAGLN, UBASH3B, RIF1, CNTNAP1, BAG6, USP13, SVIL, HEATR1, MCM4, MKI67, DSG2, UBA52, TK1, AGRN, CD59, ZC3H11A, H4C1, TOP2B, FBN1, KIF20B, SPECC1, FN1, LOX, CDH2, DECR2, SMU1, CDCA8, EIF1B, COL12A1, CENPE, CD109, TOP2A, STAG1, SPAG5, ITGA6, PCLAF, CENPF, FAM178B, TMEM131, SVIP, ITGB5, DLGAP5, EPHA2, TWF1, MMP2, URB1, SCRIB, LEMD2, IGFBP7, NAV1, TACC3, NOTCH2, MLPH, KNL1, MMP14, NUSAP1, ANLN, APP, AURKB, GTSE1, MRPL24, KIFC1, VCAN, PSAP, PLAT, BUB1, COX17, MDC1, RACGAP1, PRC1, SMTN, TIMP2, COL4A2, CST3, PARP14, H3-3A, DCBLD2, EIF5B
Column: pbio.3000975.s011.xlsx-Lafranchi_2014-Description

Genes (23): HSPA2, HSPA6, CDC16, CCT7, RRM2B, CDC26, GLB1, ANAPC4, CCNB1, CDK2, CCNA2, CKS2, HSPA8, FZR1, USP37, CDC27, ANAPC1, TK1, SKP2, CDC23, ANAPC2, CDK1, ANAPC5
Column: pbio.3000975.s011.xlsx-Huttlin_2017-Description

Genes (60): UBE2S, WDR76, CCNB1, ZC3H8, KIFC1, TROAP, TPX2, PCLAF, NF2, MRPL3, CDC23, AURKB, CCNA2, UPF3B, KATNBL1, PTTG2, CDC20, HMMR, BUB1B, CDCA3, AURKA, SASS6, MRPS31, NLRC3, KIF22, CCNB2, DEPDC1, LSM14B, KIF18B, POLR1E, PTTG1, PIMREG, ZC2HC1A, CDCA5, CDC26, MRPL16, BAZ1B, NUSAP1, ZFC3H1, FBXO5, COBLL1, CDT1, KIF18A, PHF3, AHCTF1, KIF20A, MPP7, CKAP2L, RACGAP1, TK1, GMNN, VWA8, CENPF, CKAP2, SGO2, NEK2, PRC1, ECT2, CDC27, ESPL1
Column: pbio.3000975.s011.xlsx-Bakos_2018-Description

Genes (10): NCOA3, NASP, MSH2, TTF2, UHRF1, POLQ, KAT2B, CHAF1B, LARP1, LARP7
Column: pbio.3000975.s012.xlsx-Sheet1-Unnamed_0
Caption: table of all proteins tested in these assays and their validation is shown in **S5 Data**  Proteins tested as potential APC/C substrates in this study using different methods.(XLSX)  Click here for additional data file

Genes (1156): HMMR, HKDC1, DMRT2, GNAT1, CBY2, CCDC88C, KCND1, TECTA, BEX5, BOD1L1, FGGY, PUS7L, KSR1, RFC1, POLR2I, MSRA, CCNK, FAT1, KLHL27, RAB34, RAD18, TTLL5, FANCI, TNIP1, RBM20, USH2A, PNRC1, IP6K2, VPS4A, NUFIP2, BTBD9, BMP2K, SYCP1, NCOA2, MCM2, ADRB2, RAE1, REXO1, BIN2, OR5L1, TRPM8, OTOR, SKA1, MTAP, GAS7, BRSK2, PLCH1, TEKT1, OTOF, CNGB3, RRAGB, DHX32, TTF1, TRPM1, RAB35, PLK2, GNAT2, RAB38, TRRAP, MAGI2, PMS2, KMT2C, MYO9A, CENPF, GDPD4, LYZL2, LAMA5, ARAP2, SEC62, CFAP43, ACACA, TTLL8, STIL, MYOM1, PIGC, VAV1, MYH15, ENOX1, KAT2B, GPBP1, PRLR, HEBP2, NEBL, ANK2, BUD13, FAN1, PARG, PJA2, DDX17, ST14, CHST9, LY9, ABCB5, ABCA9, MED4, ADGRL1, CKAP5, CENPI, HIPK4, KIF5B, RGSL1, XDH, GLI2, IBTK, INF2, HIBCH, APOO, POLK, LETM2, RWDD3, CLSPN, PHF3, ARSG, SOBP, WDR76, CHD1, TDRD3, CCDC9, LSG1, BRPF1, NXPH1, SULT1E1, IRX6, CD109, PARP12, TMX3, PLCB2, N4BP1, ACE, TAPT1, HAUS3, CLK1, GUCY2F, UBR1, MXRA5, KSR2, ECT2, HINFP, KPTN, RELB, NLRP6, HK2, TMCO4, MSTN, ZW10, AFF4, THOC1, CHD5, SULT2A1, CDH11, MPRIP, CHD9, TIAM2, FCHO2, EP300, RASA2, CLCA4, JPH3, FTCD, FRG2C, KCNH7, ZZZ3, PARP9, DOCK8, STAT1, CDC40, NKAP, SCN9A, LMLN, SATB2, SMC6, MCTS1, CNTN1, ADO, CCAR1, IPO5, TET2, IRX2, PI4KA, SRSF6, CKAP2, SULT1A2, STAT3, SMG8, SULT1A1, TNIP2, SGO2, HCCS, EPN1, XIRP2, MXRA8, KIF11, HJURP, CDR2, EEA1, ACAP2, NSF, SPZ1, CDCA3, CD180, MUSK, WDR73, STT3A, BRDT, FGF10, NCOR1, RRP15, RANGRF, HTT, PRC1, GLDC, PCDH7, OXR1, OR4B1, TF, VWDE, NSD1, ARID2, RAB13, SPTAN1, VSIG1, SMC4, DAB2, BAZ1A, IRX4, IGSF6, SUPT20H, SIDT1, RUNX1T1, PLCL2, GRHL3, NCOA3, THOC2, WDR44, CNTLN, PCNT, PLCG2, CDSN, CHD2, ESCO2, TIGD2, MAK, PALB2, NLRC4, MARK3, SULF1, LAMP1, MYH7B, NINL, ZNF146, CENPC, TACC3, NIPBL, EXPH5, SAMD3, SMTN, NUAK2, SYNC, SBNO1, TNNI3, OMA1, LTN1, TPX2, WWP2, DDX3Y, EXOC1, BRCA1, PRR19, CHD3, RFC4, CD40LG, FDPS, PDPK1, AFF3, CUL4B, LRBA, KIF9, NECTIN3, RBM10, SULT1B1, GNL3, CSPP1, E2F7, ACTL8, WBP11, CDNF, MIA3, KIZ, RLF, KALRN, ABCB7, HUWE1, ROCK2, YBEY, BRPF3, CILK1, RGS9, NEK2, VAT1, INSM2, MID2, NAA15, MPDZ, SUPT6H, RET, USP18, LIMK2, PRDM4, SCLT1, PIGN, SGK1, PDS5B, DBF4, KITLG, PLPPR4, CHST3, AP4E1, OAS2, CTR9, MMS19, PURB, SCG2, MYO1F, TRIM9, GBP6, FADD, SVEP1, EDC4, NTF3, XRN1, SYT10, TUBGCP5, ROCK1, DYDC1, CBFA2T3, XKR3, CARF, NPY5R, GNA14, SYCP2, AVIL, CSN3, PDYN, XRCC4, SYT3, PRR11, KLRF1, GFRA1, THOC6, PNO1, BUB1B, PPP1R12A, ENPP1, LIMA1, NUTM1, MUC15, ITCH, TRNT1, TPM1, NELFB, SCN1B, RAI14, NCR3LG1, CLN5, HERC5, PTPRE, MCAM, CABYR, FMO1, CCPG1, MLLT6, PTGFRN, ABL1, KDM3B, CDC6, DZIP3, FRG2, LY75, EXO1, DNAH9, NIN, SLFN5, ADGRB3, DENND2B, CDKL5, IRX5, ESYT2, MSH2, CRIPTO3, AURKB, GLMN, PTPRG, SLC24A1, AKAP4, HERC1, BRD1, FAHD1, MTUS1, FUT1, TPH1, RGS16, NRAP, INPP5D, DOCK5, LRP6, DUS4L, TAF8, NPAT, NRBF2, TEF, PCSK7, ERN1, CLK3, G2E3, WIPI1, ZHX2, SNTB1, PCF11, GGCT, CNNM4, MTMR8, MAP2, CDCA2, RBL2, CRIPTO, NDE1, PELO, TCP11, DDX43, PHEX, DUS1L, ZNF23, NSMF, MMP13, SVIL, AZI2, CLK4, LEPR, IRAG1, GCN1, CPAP, TPP2, OFD1, ATM, MCMBP, MOV10, CCDC88A, MDM4, BIK, CDC45, DRC11, BMP3, LYZL1, NOL8, MTG1, FAT4, SMC1B, KIF1C, SLU7, PIGT, HMGN5, GSG1, DMAC2L, SNX27, ZEB1, COCH, BRWD1, KIF4B, PTPRT, SFRP1, LCN9, PCSK2, SKP1, U2AF2, CCL14, GIT2, PLCG1, SACS, SMC2, PEG3, EVX2, S1PR1, PCIF1, OPA1, MYO1H, ESM1, CRTAP, TRMT11, IL23R, TSNAX, MYO5B, RIN3, TOP2B, CLCA2, RBPMS, HYOU1, MYH9, SLC10A2, SMG7, KIF27, LARP6, MYH6, BSCL2, SULT1C3, GPHN, WBP4, MYO1E, GAS1, CRYM, CAGE1, UPF1, TUT4, TP53BP2, PNPT1, AKAP5, VEPH1, MEFV, ABCC8, SYK, MORC1, STAC, HLF, PPM1H, NELFE, CRTAM, ASXL2, PCSK1, SYNE2, RBBP6, TIMM44, MECOM, GNPTAB, TEX15, MOCOS, ERP27, HPS4, UPF2, IL2RG, LAMC3, SIM2, CAVIN1, RHPN2, PHF20, ADARB2, TRIM2, DAAM1, TMOD3, PEBP4, MYB, NLRP2, HIPK2, SLC33A1, NUMA1, WDR74, DOCK4, RNPS1, APC, CDK12, ARMC9, ADGRG2, GRM5, ZNF74, CD151, BICD1, KLRB1, HELLS, UHMK1, BMPR2, IQCF5, COPS7B, RIGI, SKA3, FZD3, SULT6B1, SCN3B, CEBPZ, LAMA4, ITSN2, PDIA4, TCHH, PIN4, ANO5, CHGB, DCD, IMPG2, RIF1, ASH1L, PTBP1, PEX1, ZHX3, KCNQ5, BCAS2, LAMB4, WDR62, CCP110, CHKA, IDH3B, TLR6, SULT1C2, EXOC4, ODAD2, TEX10, DOCK3, CLPB, PPM1L, POTEA, GLRX3, PATJ, MIER1, RBM46, BRCA2, KHNYN, KIF4A, SGO1, SKIC8, MARK4, NID1, LMOD2, MARF1, PUS7, KNL1, MYH7, ONECUT1, XRRA1, GCC2, UBE3A, MANF, GTSE1, ZGPAT, KNTC1, RNF8, KDM3A, MYO10, DBP, GOSR1, FMN2, CHFR, STMN4, TRPM5, BROX, FEZF2, RBM44, SMARCB1, IFNK, TTC7A, APOB, ACACB, PLEC, KCNU1, PEAK1, FMR1, CHAF1A, KTN1, VPS35, DTL, THAP1, LARP1, STAC2, LACTB, BRD7, ACADM, MASTL, TBCC, FNDC7, FSIP1, TRPM4, PALM, GNE, PAAF1, TRIOBP, STMN2, EHD4, MPHOSPH9, NRBP1, WRN, ANK3, CSF3R, CMYA5, TXNRD3, NCOA7, SAMD9, PURG, GRM1, TLR7, AP3M1, GORAB, ERC2, TLK2, MCPH1, LARP7, MTMR2, PPIG, PHIP, BUB1, GRP, OSMR, MMP16, TAF4B, NSUN2, CD53, ENPP4, CARD6, OR1A2, JPH1, PTPRB, IRX3, DOCK1, MPPE1, RAB3B, NUDT9, CD36, CDC20, BDP1, KMT2A, NFASC, MSH3, EHBP1, GNAT3, LCA5, ESPL1, NPHP3, GDPD1, RFX4, IFT56, MYLK, SENP6, CYTH3, THADA, NCAM1, PATE4, UNC79, PTPRK, CXCL8, TSKS, TRPV5, CLNK, TICRR, SCML2, TGM4, CNTRL, ALPK2, RNF32, GANC, BACH1, PRL, NOX4, PP2D1, LCN2, MMP12, WDR7, BBX, NOX1, TRPC6, CLIP1, ADCY2, SLK, AQR, OR5K3, SMU1, IL3RA, ANKAR, KDM4D, IRX1, NEDD4, FANCM, PARD3, AKAP9, YBX3, UVRAG, CFHR5, TCF20, PAG1, ATAD5, UHRF2, TMOD1, PTER, LAMA3, PURA, UNC80, ASPN, KIF3C, RAB3D, CINP, GRIK4, TPM3, DOT1L, ECPAS, WNT16, CNR1, CDCA5, MPP3, KIAA1217, ARHGEF28, FBXO5, COX16, ING3, LAD1, FNDC8, FSIP2, KCNQ2, TMTC1, TET1, ESRP1, ZC3H6, NFU1, ATF6, EPHA5, PROM1, AURKA, TDRD6, DMXL1, PPP1R12B, SLMAP, RBM6, DMP1, TMF1, NEIL3, UBA3, HAUS5, NPAS1, USPL1, TRPC3, PTBP3, SIM1, FAT3, NKTR, TESC, FYRD1, WAPL, RGL1, CD99, DNAI3, PKP2, FRYL, CDKL3, GSTT4, CTSV, SAXO6, CD63, BRINP3, ITPR2, ADARB1, TAOK1, STAP2, ITIH3, PFDN2, NPAS3, AP3B1, EIF3K, NKAPL, CCDC7, TUSC3, MLLT3, EFNB3, MAP3K20, DDI2, MT-CYB, CENPE, DRC10, FSD1L, WDHD1, DNAI7, SYDE2, ITIH2, TMTC4, TINF2, STMN1, LIFR, HNRNPR, MKLN1, SP4, EGF, RBM15, KNG1, AHI1, HTRA1, THAP3, ZNF18, MORC3, SNX10, CUX2, USO1, SFI1, TMPRSS12, GRN, SLTM, TPR, MON2, ALDOA, UBE2U, UBP1, SETX, MYH11, PXMP2, ABL2, NEDD9, ATRN, MDN1, MAGI3, VPS45, FAT2, NPTN, RIC8B, PCSK4, SIKE1, RBAK, EHD2, ERAP1, NAF1, WHAMM, PPM1K, GIGYF1, RNF34, RPA2, BCOR, POGZ, TINAG, ESF1, FYCO1, PLRG1, BEND6, CENPU, LRRK2, MYO1A, KMT2E, LHX1, CNTN4, POLR3C, BAZ1B, CGNL1, NASP, AOAH, CEP162, ESCO1, SRP68, ADAM7, IRAK1, OR5L2, ELP2, ST18, PEX2, AACS, MED14, CHL1, SKOR2, E2F8, REST, TBC1D31, TDRD1, LUZP1, DEAF1, WDR89, DHX29, ITSN1, SLC44A1, DDX5, MELK, MAP9, NIPAL3, GOPC, LBH, CAVIN4, FCRL3, BBS12, TOR3A, SENP7, OPTN, IDE, PARP8, NXF2, RPRD2, TOP2A, UAP1, TAOK3, CEP95, MEPE, IFT54, SPEF2, DHX40, NUSAP1, PCLAF, RPGRIP1L, FHDC1, DSC2, TPM2, SYNPO, CDC27, P2RX7, TSC1, TTLL6, UHRF1, SETD2, IFIH1, NF1, CYLD, STK4, PTPRM, EGR4, NTPCR, CIRSR, CASD1, SEMG2, CDK6, SELENOP, CCNH, BUB3, RHEB, RNF20, DGKH, E2F6, TOP1, HCFC1, RPAP3, UBAP2, PALLD, CXCL5, ABCA6, CLGN, BORA, ATG4A, SUDS3, SCN4B, PREX2, TFRC, FBXO21, BCO1, ZDBF2, SRPK1, SNX1, CISD2, LAMA2, TRPM2, DNMT1, THOC3, TMOD2, RAB18, BIRC6, LAMA1, EFNB2, FCRL6, JAK2, SETD5, KCNB2, MAP4, TRPC7, DTHD1, MYO5C, MCM10, KIF15, LMOD1, DDX3X, NIBAN1, PRR22, PPM1E, KDM2A, ARIH2, ACAT1, SRPK2, TFCP2, RAB29, ABR, EXD2, RIN2, SMC5, P4HB, RBM25, NTMT2, CARD8, PLPPR3, KIF22, IQCH, DSC3, DISC1, APOA1, RTN1, WNK3, ADGRV1, MED23, NUAK1, ETS2, MUC16, SART3, RBM43, PDP1, KIF5C, PLCE1, RHNO1, PHRF1, PMM2, CPT1C, TULP2, CEP89, CSF2, DDX53, ZHX1, PARP4, NBEA, PIGA, SLC17A1, OTOP3, TASP1, CLSTN1, OTOGL, PDZD2, RPS4X, ATRX, AK9, IDS, PLB1, DHX33, TBX3, HMGXB3, ALMS1, MPZL1, TTF2, CLMN, HEMK2, RBM5, COPE, BRINP2, TSR1, TFAM, MACF1, OPHN1, DDX60, WDR87, ATXN2, SMC1A, PTTG1, RASD1, OTC, FOXM1, UBR4, PROCR, STAB2, LBR, HMOX2, PARP1, OAS3, IKZF1, SLC25A6, SASS6, FRG2B, TLK1, KIF23, ELF1, RSF1, VAV3, MCM4, SIX4, NPVF, RP1, FMO2, DNAAF4, CFTR, DMD
Column: pbio.3000975.s010.xlsx-KEN-containing_proteins-PROTEIN_ACCESSION
Caption: a prediction tool. The KEN-motif is found in approximately 10% of human proteins (2,206; **S3 Data**)  (XLSX)  Click here for additional data file

Genes (584): SPAG5, AURKA, DHFR, NEIL3, KIF20A, ZNF587, ATAD2, NPAT, CENPF, CDKN1B, FANCE, ICMT, PITPNC1, CDKN2C, WDR76, USP1, UBE2S, ZMYND19, NRF1, DCLRE1C, BUB3, ASPM, SUN2, ACYP1, PIF1, DZIP3, ACSL3, ETV1, ORC1, SPA17, DYNLL1, CDK19, RGS7, NFYB, FANCA, CASP6, RAD21, TRIP13, INSR, USP53, FRAT2, RAD54L, E2F5, LAMC1, ZNF217, APOBEC3B, CDC6, CFLAR, TTK, DNAJB4, H4C3, MRC2, USP13, CASP8AP2, KIFC1, H2AZ2, SMPD1, ANK3, SIX4, CKS2, H2AX, SDC1, TACC3, MNT, CDR2, CDC25A, TBC1D31, CDC25C, GTSE1, GAS2L3, CCNB2, TOP2A, DLGAP5, SFPQ, MAN1A2, CENPE, ADGRG6, POLQ, SRGAP2, RNF26, RBBP8, KLF9, ACSL4, RHOBTB3, TUBB, PAQR4, JUND, PLK1, E2F7, RAN, KIAA0586, GIT2, RNPS1, H2AC6, NUMB, NIF3L1, SENP6, KNL1, FBXO5, LMO4, DR1, KLF5, TTF2, ATG2B, WEE1, SAP30BP, PLD1, GLI3, DLGAP1, CDC42EP4, FAM3C, MKNK2, PRKD1, ARHGEF39, CDKN3, RBBP6, NECAB3, TDP1, JMJD6, H2AC18, SMC4, POLE2, KLHL23, GPSM2, GLCCI1, KIF5B, LCMT2, TXNRD1, ZSCAN5A, DCLRE1B, MSH2, PARP14, PKNOX1, FZD7, BTG1, TPX2, AMD1, PPP2R5C, BIRC5, CKAP2, CENPU, PLIN3, MID1, LGALS8, ABHD10, DNAJB6, DNAJA1, FAM110A, LDLR, REEP4, PLEKHA5, RANGAP1, H2BC21, WDR3, DNAJB9, RAD51C, ASF1B, NIBAN2, BCAR3, GOT1, ESPL1, BTN3A2, CHEK1, CDCA8, ZBTB7A, CEP350, CDCA3, MNS1, ZNF202, SP1, NIPBL, LPP, RFC2, RBM8A, PANK2, MGAT2, SLC25A40, MITF, UBR7, E2F8, SYNCRIP, ZNF207, BRD8, PRIM1, DDX10, SAP30, BUB1, CDC42EP1, DEPDC1, TUBD1, HMGA2, MCM5, EVI2A, STX6, ANKRD46, RPL28, RPIA, KIF11, CTNND1, MCM4, CKS1B, LRRC17, PMAIP1, RGS3, RAD1, NAV2, CTCF, UNG, PCLAF, IGF1R, PKMYT1, NDC80, POLD3, CCN2, CDC7, KIF22, NCOA3, RCOR1, RMI1, NDE1, CABYR, RND2, KLF11, TJP1, SS18, CXCL14, NOP16, BLM, TFF3, FANCL, HMGB2, RSBN1, AURKB, BCLAF1, JADE2, OLR1, OIP5, UHRF1, CCNB1, RABIF, CYTH2, CENPQ, NACC2, MAGEL2, ATAD5, IFIT1, FZR1, KIF4A, C1GALT1, ODF2, RECQL4, KPNA2, MASTL, AGFG1, HSPA1L, PCF11, LMNB1, KAT2B, PTGR3, ANP32E, MET, DCP2, CDCA2, LARP1, CLSPN, ARHGAP11A, NET1, RHEB, TMPO, HSF2, ARL4A, BRIP1, PRIM2, TRIM45, HMMR, KIF14, CIP2A, FANCG, SEC14L1, PASK, MAFK, EIF4E, ADAMTS1, HNRNPH3, EAF2, NFIA, EIF3J, DUSP10, KIN, SUCLG2, CDKN2D, RPS6KA5, HMGB3, TAF1A, RAP2C, VANGL1, SRSF3, RAB27A, TRAF3, PPP6R3, MCM2, NUP35, BIRC3, TCEAL9, CDCA7, RBMXL2, HMG20B, KHDC4, DDX11, CLEC2B, UBE2G1, SLBP, PTTG1, CHAF1B, TCF19, PCNA, MIS18BP1, UBE2D3, BRCA1, EFHC1, KIF2C, INTS7, KLF6, TREX1, KCTD9, SERPINH1, SRSF5, RIN2, NFE2L2, GCLC, AFF1, FN3KRP, GADD45A, TTLL7, TAF4, DKC1, YEATS4, FOXM1, SLC25A24, ADCY6, PPP1CB, SNAP23, UBE2D1, STAT1, KIF15, KANK2, CKAP5, ATL2, CCNF, PSMC3IP, HMGCR, CDYL, H2AC17, KNSTRN, CDK2, ZBTB11, PNN, ZNF24, CENPM, OGT, SEPHS1, RFC4, MATN1, CDC25B, LARP7, MCM10, NUP98, TOPBP1, MCAM, TMEM243, METTL4, BAIAP2, SHCBP1, PDGFA, BARD1, LUC7L3, UBE2C, HSPB8, HSPA13, RAD51AP1, SLC25A27, TAF7, NOX5, MAD2L1, BAG3, PTP4A1, CLK4, PNRC2, FNBP4, SEC62, TMEM138, NUF2, H1-0, ANLN, PRKCB, SLC38A2, COL4A4, WDHD1, SACK1D, DCAF7, NEDD9, DNAJB1, UTP3, GRPEL1, H4C5, ZNF267, CDK7, SLC7A11, HAUS5, DNA2, SMTN, SLCO1B3, SAXO6, JUNB, CIT, TSC22D3, MYO19, AKIRIN2, RACGAP1, ARHGAP19, APOL6, CDH24, AP3M2, IVNS1ABP, STK17B, ARL6IP1, BBX, CNNM3, CSNK1D, FST, H2AC25, PBK, CEP68, SV2B, NDC1, PSRC1, CCNE2, GMNN, CDC27, PLAU, ZMYM1, SLCO4A1, ATF7IP, GSE1, CDC20, NASP, NUSAP1, OPCML, RAD51, TLK2, AHI1, ZNF165, SNAPC1, HSPA1A, KMT5B, MSH6, PTPN13, PIMREG, TBL2, MEAK7, FAM117B, H4C2, HSPA8, CDT1, ANXA3, NUP50, NUDT4, TSN, NCOA7, CCNE1, CLPX, LSM14A, GINS2, PLK4, RAB23, RPL39L, E2F1, CTPS1, KIF18A, NECTIN2, CENPA, HOXA9, MCM6, KIF23, TOP1, TROAP, EIF1B, SLF2, PLCXD1, GCLM, TMEM47, COG5, TULP4, ECT2, DSCC1, NOTCH2, CEP55, HEG1, MBNL2, PLEKHF1, USP6NL, SGO2, BTBD3, PPP3CB, G2E3, DNAJC6, DTL, PPP1R10, CCND3, FYN, RRS1, NCAPH, DONSON, BFAR, H4C14, TOB2, PPP1CC, RNF4, RPA2, PRC1, BRD4, MOAP1, UBTF, ERN1, CHAF1A, TMEM167B, KATNA1, HELLS, SLC25A36, PEX13, TP53RK, WSB1, RUNX1, LBR, RRM2, SRSF7, MCM3, NUP37, RRM1, FEN1, TNFAIP2, NEK2, AP2B1, MAT2A, RNF114, MELK, SURF6, MKI67, CCNA2, DSP, ORC3, MTMR6, ASPH, DNAJC3, EXO1, CASP2, PSMD11, CDC45, UBQLN2, BUB1B, GATA2, NCAPD3, KIF20B, CHEK2, DEPDC1B, TM4SF1, POLE, EPOR, ZRANB2, SACS, FBXO32, TOP3A, FOSL2, PLK2, DYRK2, KDM5B, MNX1, PSIP1, FEM1B, PRPS2, JPT1, MEPCE, MPHOSPH9, HP1BP3
Column: pbio.3000975.s010.xlsx-Cell_cycle_gene_expression-Genes_with_cell_cycle_expression_in_two_or_more_studies_table_adapted_from_Grant_et_al_MBoC_2013
Caption: a prediction tool. The KEN-motif is found in approximately 10% of human proteins (2,206; **S3 Data**)  (XLSX)  Click here for additional data file

Genes (139): BUB3, RRM2, RBBP8, MASTL, GIT2, GMNN, PLK2, DZIP3, CABYR, RNPS1, AURKB, USP1, LARP1, KIF20B, ATAD5, CENPU, POLD3, CEP350, MCM10, PNN, WDHD1, NUSAP1, KIF15, PLAU, TOPBP1, ANK3, SGO2, FAM117B, MIS18BP1, CDC25B, HSPA8, MCM4, ADGRG6, SIX4, TBC1D31, KIF18A, BUB1, CDR2, NIPBL, CDC27, KIF5B, SENP6, SMC4, ODF2, RFC4, KIAA0586, DTL, CASP8AP2, PCLAF, UHRF1, STK17B, TPX2, NEIL3, CDC25C, ARHGAP11A, ESPL1, TTF2, CHAF1B, MPHOSPH9, PRC1, NPAT, PTPN13, DCLRE1C, CDC25A, DSP, ECT2, EXO1, MKI67, POLQ, MSH2, NCOA3, FBXO32, KIF11, AHI1, MCAM, FOXM1, DLGAP5, USP53, NCOA7, BRCA1, MAN1A2, KIF23, KIF22, ZSCAN5A, SMTN, SACS, ARHGAP19, FBXO5, RHEB, CENPE, G2E3, KAT2B, HELLS, NASP, GLCCI1, TRIM45, CDC6, RIN2, BBX, LARP7, CDC45, NEK2, CLK4, SEC62, PCF11, TOP2A, ERN1, CKAP2, BUB1B, PTTG1, PRKCB, MID1, E2F7, SAXO6, CDCA2, CKAP5, HMMR, MCM2, PARP14, CENPF, CDCA3, CDC20, CLSPN, HAUS5, TOP1, KIF4A, GTSE1, MELK, RBBP6, ZNF217, TLK2, ZBTB11, LBR, TACC3, WDR76, NDE1, E2F8, STAT1, NEDD9
Column: pbio.3000975.s010.xlsx-Putative_APC-C_Substrates-KEN_x_Cell_cycle_regulated_expression_overlap
Caption: a prediction tool. The KEN-motif is found in approximately 10% of human proteins (2,206; **S3 Data**)  (XLSX)  Click here for additional data file

Paper: PMC7758050 (part 2 of 2)
